Paper: PMC8113953
Source: Rummagene, which extracts columns of genes from supplementary tables. Genes are given as human symbols even where the study used another organism, and not in the table's order.

Column: fimmu-12-663201.nxml--Target_Antigens
Caption: therapy [For example in digestive tumors, some TAAs are targeted by CAR-T cells ( **Table 2**]  Some TAAs targeted by CAR-T cells (taking gastrointestinal tumors as an example)EphA2NKG2DLGPC3CD147AFPTrop2PD-L1CLDN18.2FOLR1HER2MSLNCEAFAPCD47tMUC1B7-H3GUCY2CDCLK1EpCAM
Genes (12): AFP BSG CD274 CD276 CD47 DCLK1 ERBB2 FAP FOLR1 GPC3 GUCY2C MSLN
